Paper: PMC7579878
Source: Rummagene, which extracts columns of genes from supplementary tables. Genes are given as human symbols even where the study used another organism, and not in the table's order.

Column: 12881_2020_Article_1106.nxml--Gene
Caption: Tables 1 and **2**  Predictions regarding the influence of SNPs in the promoters of erythroid genes (except the hemoglobin subunit genes) on TBP–TATA affinity, as performed by SNP-TATA-Z-tester [31]ALAS1CA1CA1_2HOXB2EPORGYPBGYPCEDRF1
Genes (7): ALAS1, EDRF1, EPOR, HOXB2, CA1, GYPB, GYPC
